Paper: PMC7994641
Gene lists read by software from the paper's tables and supplementary files (Rummagene). Names were converted to human gene symbols, whatever the organism studied; row order is not kept.

Column: 41598_2021_85656_MOESM1_ESM.docx-7-Gene_name
Caption: was approved by the local ethics committees as detailed below (see also Supplementary Table **S1**)  Supplementary Information 1
Genes (17): SCN2A, SCN9A, SCN3A, SCN1B, HPRT1, SCN11A, SCN4B, SCN2B, SCN1A, B2M, GAPDH, PSMB4, SCN10A, SCN3B, SCN4A, SCN8A, SCN5A
